Paper: PMC12226612
Gene lists read by software from the paper's tables and supplementary files (Rummagene). Names were converted to human gene symbols, whatever the organism studied; row order is not kept.

Column: 432_2025_Article_6180.nxml-Table_3-Genes
Genes (53): PARP2, PMS2, ARAF, NF1, KRAS, HRAS, BRAF, PTCH1, NTRK3, CDK12, IDH2, ERCC2, EZH2, MET, PTPN11, ATM, PTEN, BRCA1, ESR1, MAP2K1, KIT, MLH1, MSH2, JAK2, MDM2, FGFR1, NTRK1, FLI1, RAF1, AKT1, ABL1, PDGFB, EGFR, MTOR, PARP3, PIK3CA, ALK, BRCA2, NRAS, IDH1, FGFR3, CDKN2A, MSH6, NTRK2, PDGFRB, FLT3, PDGFRA, KDM6A, MAP2K2, FGFR2, CDK4, ERBB2, PARP1
